Source: Rummagene, which extracts columns of genes from supplementary tables. Genes are given as human symbols even where the study used another organism, and not in the table's order.

Genes (8): GNMT, TPMT, MTHFD1, BHMT, PACSIN2, ITPA, MTRR, MTHFR
Column: pone.0109551.s001.docx-0-Gene
Caption: assay was 10 ng. The TaqMan SNP Genotyping Assay part numbers are available in **Table S1**  List of TaqMan assays used for genotyping. Footnotes: Abbreviations: TPMT, Thiopurine S-methyltransferase; MTHFR, methylenetetrahydrofolate reductase; MTRR, 5-methyltetrahydrofolate-homocysteine methyltransferase reductase; MTHFD1, methylenetetrahydrofolate dehydrogenase 1; BHMT, betaine–homocysteine S-methyltransferase; GNMT, glycine N-methyltransferase; PACSIN2, protein kinase C and casein kinase substrate in neurons protein; ITPA, Inosine triphosphate pyrophosphatase.(DOCX)  Click here for additional data file

Paper: PMC4193781
